Paper: PMC12280890
Source: Rummagene, which extracts columns of genes from supplementary tables. Genes are given as human symbols even where the study used another organism, and not in the table's order.

Column: mmc4.xlsx-DEGs_TIME_89-Unnamed_6; mmc6.xlsx-Sheet1-Unnamed_2
Genes (873): ABCB1, ABCC1, ABCG2, ABL1, ACKR2, ACP5, ACTA1, ACTB, ACTC1, ADA, ADAM17, ADAR, ADIPOQ, ADRB2, AFP, AGER, AHR, AICDA, AIP, AIRE, AKT1, AKT2, AKT3, ALB, ALK, ALOX5, ALPP, AMER1, ANGPT1, ANGPT2, ANO1, ANXA1, ANXA2, ANXA5, APC, APOE, APP, AR, AREG, ARG1, ARID1A, ASCL1, ATM, ATR, AURKA, AXIN1, AXIN2, AXL, B2M, BAK1, BAP1, BARD1, BAX, BCL10, BCL2, BCL2L1, BCL2L11, BCL6, BCR, BDNF, BECN1, BIRC2, BIRC3, BIRC5, BMI1, BMP2, BMP6, BMPR1A, BRAF, BRCA1, BRCA2, BRD4, BRIP1, BSCL2, BSG, BTK, C1QA, C1QC, C3, C5, C5AR1, CA9, CADM1, CALB2, CALCA, CALR, CAMP, CARD11, CARD9, CASP1, CASP3, CASP8, CASP9, CASR, CAT, CAV1, CBL, CCL11, CCL17, CCL2, CCL20, CCL21, CCL22, CCL26, CCL3, CCL4, CCL5, CCL7, CCL8, CCNA2, CCNB1, CCND1, CCND2, CCND3, CCR1, CCR2, CCR3, CCR4, CCR5, CCR6, CCR7, CD14, CD163, CD19, CD1A, CD2, CD209, CD24, CD244, CD247, CD27, CD274, CD276, CD28, CD34, CD36, CD38, CD3D, CD4, CD40, CD40LG, CD44, CD46, CD47, CD5, CD55, CD59, CD68, CD69, CD70, CD79A, CD79B, CD80, CD81, CD86, CD8A, CD9, CD99, CDC42, CDH1, CDH2, CDK1, CDK2, CDK4, CDK6, CDKN1A, CDKN1B, CDKN2A, CDKN2B, CDKN2C, CDKN3, CDX2, CEACAM1, CEACAM5, CEACAM6, CEBPB, CFH, CFI, CFLAR, CFTR, CHD7, CHEK1, CHEK2, CHGA, CHUK, CIITA, CLEC4D, CLEC7A, CLTC, CLU, COL1A1, COL7A1, COMT, CR1, CR2, CREB1, CREBBP, CRKL, CRP, CSF1, CSF1R, CSF2, CSF3, CTLA4, CTNNA1, CTNNB1, CTSB, CTSD, CTSG, CTSK, CTTN, CX3CR1, CXCL1, CXCL10, CXCL12, CXCL13, CXCL8, CXCL9, CXCR1, CXCR2, CXCR3, CXCR4, CXCR5, CYBB, CYCS, CYLD, CYP19A1, CYP1B1, CYP3A4, DAB2IP, DAXX, DCC, DDIT3, DDR2, DES, DHFR, DICER1, DKK1, DLC1, DLK1, DMD, DNASE1, DNMT1, DNMT3A, DNMT3B, DPP4, E2F1, EBAG9, EDN1, EGF, EGFR, EGR1, EIF2AK2, ELANE, ENG, ENO1, ENO2, EP300, EPAS1, EPCAM, EPHA2, EPHB2, EPHB4, EPO, ERBB2, ERBB3, ERBB4, ERCC1, ERG, ESR1, ESR2, ETS1, ETV1, ETV4, ETV6, EWSR1, EXT1, EXT2, EZH2, EZR, F2, F2RL1, F3, FANCD2, FANCE, FAP, FAS, FASLG, FAT1, FBXW7, FCER2, FCGR1A, FCGR2A, FCGR2B, FCGR3A, FGF1, FGF2, FGF23, FGF3, FGF8, FGFR1, FGFR2, FGFR3, FGFR4, FH, FLI1, FLNA, FLT1, FLT3, FLT4, FN1, FOS, FOXC2, FOXL2, FOXM1, FOXN1, FOXO1, FOXO3, FOXP3, FSCN1, FURIN, FUS, FYN, GAPDH, GATA1, GATA3, GATA4, GDNF, GFAP, GH1, GHRH, GHRL, GJA1, GLI1, GLI2, GNAI2, GNAQ, GNAS, GNRH1, GPC4, GRB2, GREM1, GRP, GSK3B, GSTM1, GSTP1, GZMB, HAVCR2, HDAC1, HDAC4, HDAC9, HFE, HGF, HIF1A, HLA-A, HLA-B, HLA-C, HLA-DPA1, HLA-DPB1, HLA-DQA1, HLA-DQB1, HLA-DRA, HLA-DRB1, HLA-E, HLA-G, HMGA2, HMGB1, HMMR, HMOX1, HNF1A, HNF1B, HOXB13, HP, HPSE, HRAS, HSP90AA1, HSP90B1, HSPA4, HSPA5, HSPB1, HSPD1, HSPG2, HTRA1, ICAM1, ICAM2, ICOS, ICOSLG, IDH1, IDH2, IDO1, IFI16, IFI27, IFIH1, IFNA1, IFNA2, IFNB1, IFNG, IFNGR1, IGF1, IGF1R, IGF2, IGF2R, IGFBP2, IGFBP3, IKBKB, IL10, IL10RA, IL11, IL12A, IL12B, IL13, IL15, IL16, IL17A, IL17F, IL18, IL18R1, IL1A, IL1B, IL1R1, IL1RAPL2, IL1RN, IL2, IL21, IL22, IL23A, IL23R, IL2RA, IL2RB, IL2RG, IL3, IL32, IL33, IL37, IL4, IL4I1, IL4R, IL5, IL6, IL6R, IL6ST, IL7, IL7R, IL9, INHA, INS, INSR, IRAK4, IRF1, IRF3, IRF4, IRF5, IRF7, IRF8, IRGM, IRS1, ISG15, ITGA4, ITGA5, ITGAL, ITGAM, ITGAV, ITGB1, ITGB2, ITGB3, ITK, JAK1, JAK2, JAK3, JUN, KAT5, KCNQ1, KDR, KEAP1, KIR3DL1, KIT, KITLG, KL, KLF4, KLF6, KLK3, KLRC1, KLRD1, KMT2A, KMT2D, KRAS, KRT1, KRT14, KRT18, KRT19, KRT5, KRT7, KRT8, L1CAM, LAG3, LAT, LATS1, LATS2, LCK, LCN2, LEF1, LEP, LEPR, LGALS1, LGALS3, LGALS9, LIF, LIFR, LIG4, LIN28B, LMNA, LOX, LOXL2, LRRC56, LTA, LTB, LTBR, LTF, LY96, LYN, MAGEA3, MALT1, MAP2K1, MAP3K7, MAP3K8, MAPK1, MAPK10, MAPK14, MAPK3, MAPK8, MAPK9, MAVS, MB, MBP, MC1R, MCL1, MDH2, MDM2, MEN1, MET, MGMT, MICA, MICB, MIF, MITF, MKI67, MLANA, MLH1, MME, MMP1, MMP13, MMP14, MMP2, MMP3, MMP7, MMP9, MPO, MS4A1, MSH2, MSH3, MSH6, MSN, MSR1, MST1R, MTOR, MUC1, MUC16, MUC2, MUC4, MUC6, MUTYH, MXI1, MYB, MYC, MYCN, MYD88, MYLK, NANOG, NBN, NCAM1, NCR1, NES, NEU1, NF1, NF2, NFATC2, NFE2L2, NFKB1, NFKB2, NFKBIA, NGF, NGFR, NKX2-1, NLRC4, NLRP3, NME1, NOD2, NOS2, NOS3, NOTCH1, NOTCH3, NPM1, NQO1, NR3C1, NRAS, NRG1, NRP1, NT5E, NTRK1, NTRK2, NTRK3, ODC1, ORAI1, OSM, P2RX7, PALLD, PARP1, PAX3, PAX6, PDCD1, PDGFA, PDGFB, PDGFRA, PDGFRB, PDGFRL, PDPN, PECAM1, PGR, PIEZO1, PIK3CA, PIK3CB, PIK3CD, PIK3CG, PIK3R1, PIK3R2, PKM, PLA2G2A, PLAU, PLAUR, PLCG1, PLCG2, PLG, PLK1, PMEL, PML, PMS2, POLE, POMC, POSTN, POU5F1, PPARG, PPM1D, PRF1, PRKACA, PRKAR1A, PRKCA, PRKCD, PRKCZ, PRKD1, PRKDC, PRL, PROM1, PRTN3, PTEN, PTGS2, PTH, PTHLH, PTK2, PTK2B, PTPN11, PTPN2, PTPN3, PTPRC, PTTG1, PTX3, RAB27A, RAC1, RAD50, RAD51, RAF1, RAG1, RAG2, RAPSN, RARA, RARB, RB1, RBBP8, RECQL4, REL, RELA, RELB, REST, RET, RFXAP, RHOA, RIGI, RIPK1, RIPK2, RPS6KB1, RUNX2, RUNX3, RYR1, S100A1, S100A8, S100A9, S100B, SAMHD1, SDC1, SDHA, SDHB, SELE, SELL, SELP, SERPINA1, SERPINA3, SERPINB5, SERPINE1, SETD2, SFRP1, SFTPD, SH3PXD2A, SHC1, SHH, SIRT1, SKP2, SLAMF1, SLC2A1, SLPI, SMAD2, SMAD3, SMAD4, SMARCA4, SMARCA5, SMARCB1, SMO, SNAI1, SNAI2, SOCS1, SOCS3, SOD1, SOD2, SOX2, SOX9, SP1, SPARC, SPINK1, SPP1, SPRED1, SQSTM1, SRC, SST, SSX2, ST14, STAT1, STAT2, STAT3, STAT4, STAT5A, STAT5B, STAT6, STIM1, STK11, SYK, SYP, TACSTD2, TBK1, TBX21, TCF3, TCIRG1, TEK, TERT, TET2, TF, TFE3, TFRC, TG, TGFA, TGFB1, TGFB2, TGFBR1, TGFBR2, THBD, THBS1, THPO, TIMP1, TIMP2, TIMP3, TJP1, TLR1, TLR2, TLR3, TLR4, TLR5, TLR6, TLR7, TLR8, TLR9, TNC, TNF, TNFAIP3, TNFAIP6, TNFRSF10A, TNFRSF10B, TNFRSF10C, TNFRSF10D, TNFRSF11A, TNFRSF11B, TNFRSF12A, TNFRSF13B, TNFRSF13C, TNFRSF14, TNFRSF17, TNFRSF18, TNFRSF1A, TNFRSF1B, TNFRSF4, TNFRSF8, TNFRSF9, TNFSF10, TNFSF11, TNFSF12, TNFSF13, TNFSF13B, TNFSF14, TNFSF15, TNFSF4, TNFSF8, TNFSF9, TOP1, TOP2A, TP53, TP53BP2, TP63, TP73, TRAF1, TRAF2, TRAF3, TRAF5, TRAF6, TREM2, TRIM28, TRIM5, TSG101, TSHR, TUBB, TWIST1, TYK2, TYMP, TYMS, TYR, TYROBP, U2AF1, UBE3A, VCAM1, VDR, VEGFA, VEGFC, VHL, VIM, VIP, VTCN1, WNT5A, WT1, WWOX, WWTR1, XIAP, XPA, XRCC4, XRCC5, XRCC6, YAP1, YY1, ZAP70

Column: mmc6.xlsx-Sheet1-Unnamed_1
Genes (896): ABCB1, ABCC1, ABCG2, ABL1, ACKR2, ACP5, ACTA1, ACTB, ACTC1, ADA, ADAM17, ADAR, ADIPOQ, ADRB2, AFP, AGER, AHR, AICDA, AIP, AIRE, AKT1, AKT2, AKT3, ALB, ALK, ALOX5, ALPP, AMER1, ANGPT1, ANGPT2, ANO1, ANXA1, ANXA2, ANXA5, APC, APOE, APP, AR, AREG, ARG1, ARID1A, ASCL1, ATM, ATR, AURKA, AXIN1, AXIN2, AXL, B2M, BAK1, BAP1, BARD1, BAX, BCL10, BCL2, BCL2L1, BCL2L11, BCL6, BCR, BDNF, BECN1, BIRC2, BIRC3, BIRC5, BMI1, BMP2, BMP6, BMPR1A, BRAF, BRCA1, BRCA2, BRD4, BRIP1, BSCL2, BSG, BTK, C1QA, C1QC, C3, C5, C5AR1, CA9, CADM1, CALB2, CALCA, CALR, CAMP, CARD11, CARD9, CARS1, CASP1, CASP3, CASP8, CASP9, CASR, CAT, CAV1, CBL, CCL11, CCL17, CCL2, CCL20, CCL21, CCL22, CCL26, CCL3, CCL4, CCL5, CCL7, CCL8, CCN1, CCN2, CCNA2, CCNB1, CCND1, CCND2, CCND3, CCR1, CCR2, CCR3, CCR4, CCR5, CCR6, CCR7, CD14, CD163, CD19, CD1A, CD2, CD209, CD24, CD244, CD247, CD27, CD274, CD276, CD28, CD34, CD36, CD38, CD3D, CD4, CD40, CD40LG, CD44, CD46, CD47, CD5, CD55, CD59, CD68, CD69, CD70, CD79A, CD79B, CD80, CD81, CD86, CD8A, CD9, CD99, CDC42, CDH1, CDH2, CDK1, CDK2, CDK4, CDK6, CDKN1A, CDKN1B, CDKN2A, CDKN2B, CDKN2C, CDKN3, CDX2, CEACAM1, CEACAM5, CEACAM6, CEBPB, CFH, CFI, CFLAR, CFTR, CGAS, CHD7, CHEK1, CHEK2, CHGA, CHUK, CIITA, CLEC4D, CLEC7A, CLTC, CLU, COL1A1, COL7A1, COMT, CR1, CR2, CREB1, CREBBP, CRKL, CRP, CSF1, CSF1R, CSF2, CSF3, CTAG1B, CTLA4, CTNNA1, CTNNB1, CTSB, CTSD, CTSG, CTSK, CTTN, CX3CR1, CXCL1, CXCL10, CXCL12, CXCL13, CXCL8, CXCL9, CXCR1, CXCR2, CXCR3, CXCR4, CXCR5, CYBB, CYCS, CYLD, CYP19A1, CYP1B1, CYP3A4, DAB2IP, DAXX, DCC, DDIT3, DDR2, DES, DHFR, DICER1, DKK1, DLC1, DLK1, DMD, DNASE1, DNMT1, DNMT3A, DNMT3B, DPP4, E2F1, EBAG9, EDN1, EGF, EGFR, EGR1, EIF2AK2, ELANE, ELOC, ENG, ENO1, ENO2, EP300, EPAS1, EPCAM, EPHA2, EPHB2, EPHB4, EPO, ERBB2, ERBB3, ERBB4, ERCC1, ERG, ESR1, ESR2, ETS1, ETV1, ETV4, ETV6, EWSR1, EXT1, EXT2, EZH2, EZR, F2, F2RL1, F3, FANCD2, FANCE, FAP, FAS, FASLG, FAT1, FBXW7, FCER2, FCGR1A, FCGR2A, FCGR2B, FCGR3A, FGF1, FGF2, FGF23, FGF3, FGF8, FGFR1, FGFR2, FGFR3, FGFR4, FH, FLI1, FLNA, FLT1, FLT3, FLT4, FN1, FOS, FOXC2, FOXL2, FOXM1, FOXN1, FOXO1, FOXO3, FOXP3, FSCN1, FURIN, FUS, FYN, GAPDH, GATA1, GATA3, GATA4, GDNF, GFAP, GH1, GHRH, GHRL, GJA1, GLI1, GLI2, GNAI2, GNAQ, GNAS, GNRH1, GPC4, GRB2, GREM1, GRP, GSK3B, GSTM1, GSTP1, GZMB, H2AC18, H3-3A, H3C1, HAVCR2, HDAC1, HDAC4, HDAC9, HFE, HGF, HIF1A, HLA-A, HLA-B, HLA-C, HLA-DPA1, HLA-DPB1, HLA-DQA1, HLA-DQB1, HLA-DRA, HLA-DRB1, HLA-DRB3, HLA-E, HLA-G, HMGA2, HMGB1, HMMR, HMOX1, HNF1A, HNF1B, HOXB13, HP, HPSE, HRAS, HSP90AA1, HSP90B1, HSPA4, HSPA5, HSPB1, HSPD1, HSPG2, HTRA1, ICAM1, ICAM2, ICOS, ICOSLG, IDH1, IDH2, IDO1, IFI16, IFI27, IFIH1, IFNA1, IFNA2, IFNB1, IFNG, IFNGR1, IGF1, IGF1R, IGF2, IGF2R, IGFBP2, IGFBP3, IKBKB, IL10, IL10RA, IL11, IL12A, IL12B, IL13, IL15, IL16, IL17A, IL17F, IL18, IL18R1, IL1A, IL1B, IL1R1, IL1RAPL2, IL1RN, IL2, IL21, IL22, IL23A, IL23R, IL2RA, IL2RB, IL2RG, IL3, IL32, IL33, IL37, IL4, IL4I1, IL4R, IL5, IL6, IL6R, IL6ST, IL7, IL7R, IL9, INHA, INS, INSR, IRAK4, IRF1, IRF3, IRF4, IRF5, IRF7, IRF8, IRGM, IRS1, ISG15, ITGA4, ITGA5, ITGAL, ITGAM, ITGAV, ITGB1, ITGB2, ITGB3, ITK, JAK1, JAK2, JAK3, JUN, KAT5, KCNQ1, KDR, KEAP1, KIR3DL1, KIT, KITLG, KL, KLF4, KLF6, KLK3, KLRC1, KLRD1, KLRK1, KMT2A, KMT2D, KRAS, KRT1, KRT14, KRT17, KRT18, KRT19, KRT5, KRT7, KRT8, L1CAM, LAG3, LAT, LATS1, LATS2, LCK, LCN2, LEF1, LEP, LEPR, LGALS1, LGALS3, LGALS9, LIF, LIFR, LIG4, LIN28B, LMNA, LOX, LOXL2, LRRC56, LTA, LTB, LTBR, LTF, LY96, LYN, MAGEA3, MALT1, MAP2K1, MAP3K7, MAP3K8, MAPK1, MAPK10, MAPK14, MAPK3, MAPK8, MAPK9, MAVS, MB, MBP, MC1R, MCL1, MDH2, MDM2, MEN1, MET, MGMT, MICA, MICB, MIF, MITF, MKI67, MLANA, MLH1, MME, MMP1, MMP13, MMP14, MMP2, MMP3, MMP7, MMP9, MPO, MRE11, MS4A1, MSH2, MSH3, MSH6, MSN, MSR1, MST1R, MTOR, MUC1, MUC16, MUC2, MUC4, MUC6, MUTYH, MXI1, MYB, MYC, MYCN, MYD88, MYLK, NANOG, NBN, NCAM1, NCR1, NES, NEU1, NF1, NF2, NFATC2, NFE2L2, NFKB1, NFKB2, NFKBIA, NGF, NGFR, NKX2-1, NLRC4, NLRP3, NME1, NOD2, NOS2, NOS3, NOTCH1, NOTCH3, NPM1, NQO1, NR3C1, NRAS, NRG1, NRP1, NSD2, NT5E, NTRK1, NTRK2, NTRK3, ODC1, ORAI1, OSM, P2RX7, PALLD, PARP1, PAX3, PAX6, PDCD1, PDGFA, PDGFB, PDGFRA, PDGFRB, PDGFRL, PDPN, PECAM1, PGR, PHB1, PIEZO1, PIK3CA, PIK3CB, PIK3CD, PIK3CG, PIK3R1, PIK3R2, PKM, PLA2G2A, PLAU, PLAUR, PLCG1, PLCG2, PLG, PLK1, PMEL, PML, PMS2, POLE, POMC, POSTN, POU5F1, PPARG, PPM1D, PRF1, PRKACA, PRKAR1A, PRKCA, PRKCD, PRKCZ, PRKD1, PRKDC, PRKN, PRL, PROM1, PRTN3, PTEN, PTGS2, PTH, PTHLH, PTK2, PTK2B, PTPN11, PTPN2, PTPN3, PTPRC, PTTG1, PTX3, RAB27A, RAC1, RAD50, RAD51, RAF1, RAG1, RAG2, RAPSN, RARA, RARB, RB1, RBBP8, RECQL4, REL, RELA, RELB, REST, RET, RFXAP, RHOA, RIGI, RIPK1, RIPK2, RPS6KB1, RUNX1, RUNX2, RUNX3, RYR1, S100A1, S100A8, S100A9, S100B, SAMHD1, SDC1, SDHA, SDHB, SELE, SELL, SELP, SERPINA1, SERPINA3, SERPINB5, SERPINE1, SETD2, SFRP1, SFTPD, SH3PXD2A, SHC1, SHH, SIRT1, SKP2, SLAMF1, SLC2A1, SLPI, SMAD2, SMAD3, SMAD4, SMARCA4, SMARCA5, SMARCB1, SMO, SNAI1, SNAI2, SOCS1, SOCS3, SOD1, SOD2, SOX2, SOX9, SP1, SPARC, SPINK1, SPP1, SPRED1, SQSTM1, SRC, SST, SSX2, ST14, STAT1, STAT2, STAT3, STAT4, STAT5A, STAT5B, STAT6, STIM1, STING1, STK11, SYK, SYP, TACSTD2, TBK1, TBX21, TBXT, TCF3, TCIRG1, TEK, TERT, TET2, TF, TFE3, TFRC, TG, TGFA, TGFB1, TGFB2, TGFBR1, TGFBR2, THBD, THBS1, THPO, TIMP1, TIMP2, TIMP3, TJP1, TLR1, TLR2, TLR3, TLR4, TLR5, TLR6, TLR7, TLR8, TLR9, TNC, TNF, TNFAIP3, TNFAIP6, TNFRSF10A, TNFRSF10B, TNFRSF10C, TNFRSF10D, TNFRSF11A, TNFRSF11B, TNFRSF12A, TNFRSF13B, TNFRSF13C, TNFRSF14, TNFRSF17, TNFRSF18, TNFRSF1A, TNFRSF1B, TNFRSF4, TNFRSF6B, TNFRSF8, TNFRSF9, TNFSF10, TNFSF11, TNFSF12, TNFSF13, TNFSF13B, TNFSF14, TNFSF15, TNFSF4, TNFSF8, TNFSF9, TOP1, TOP2A, TP53, TP53BP2, TP63, TP73, TPT1, TRAF1, TRAF2, TRAF3, TRAF5, TRAF6, TREM2, TREX1, TRIM28, TRIM5, TSG101, TSHR, TUBB, TWIST1, TYK2, TYMP, TYMS, TYR, TYROBP, U2AF1, UBE3A, VCAM1, VDR, VEGFA, VEGFC, VHL, VIM, VIP, VTCN1, WNT5A, WT1, WWOX, WWTR1, XIAP, XPA, XRCC4, XRCC5, XRCC6, YAP1, YY1, ZAP70, ZEB1

Column: mmc7.xlsx-Sheet1-Supplementary_Table_7_The_intersection_between_LUAD-related_DEGs_and_the_TP-related_DEGs
Genes (87): AURKA, BARD1, BIRC5, BRAF, BRIP1, CCL20, CCL22, CCNA2, CCNB1, CD19, CD1A, CD24, CD27, CD38, CD79A, CDH1, CDK1, CDKN2A, CDKN3, CEACAM1, CEACAM5, CHEK1, COL1A1, CR2, CTSK, CXCL13, DPP4, EGF, ENO1, EPCAM, ETV4, EZH2, F2RL1, FAP, FOXM1, GREM1, HMMR, HPSE, HSPD1, IDH1, IGFBP3, IL2RA, IL37, IRF7, ISG15, KRT18, KRT19, KRT8, LCN2, LTF, MAGEA3, MB, MIF, MKI67, MMP1, MMP13, MMP14, MMP3, MMP7, MMP9, MS4A1, MUC16, NME1, NQO1, NT5E, PARP1, PDGFRL, PIEZO1, PLAU, PROM1, PTTG1, RECQL4, SPINK1, SPP1, SQSTM1, ST14, TIMP1, TNC, TNFRSF17, TNFRSF9, TNFSF11, TNFSF15, TNFSF4, TOP2A, TWIST1, TYMS, VTCN1

Column: mmc7.xlsx-Sheet1-Unnamed_1
Genes (186): ABCC3, ABCC6, ACE2, ACSM3, ADH1C, AKR1B10, AKR1C1, AKR1C3, ALDH3A1, ALDH4A1, AP1M2, APOH, AQP5, ARFGEF3, ARHGEF19, ARSL, ATP13A4, ATP2C2, ATP6V0A4, AZGP1, BLACAT1, BNIPL, BSPRY, C11orf52, C16orf89, C1orf116, C1orf210, C1orf226, C2orf15, C9orf152, CAPN8, CBLC, CCDC24, CDKL2, CERS4, CIT, CKMT1A, CLDN3, CLDN7, CRYM, CYP2B6, CYP4F11, DPP10, EFNA1, EGF, EHF, ELAPOR1, ELMO3, EPHX1, EPN3, ESRP1, ESRP2, ESYT3, ETV4, EXPH5, FAM3B, FLVCR1, FMO5, FOXA2, FREM2, FZD5, G6PD, GARIN5A, GCNT3, GGT6, GGTLC1, GJB1, GLB1L2, GOLT1A, GPR160, GPT2, GPX2, GRB14, GRB7, GRHL2, GSTO2, HES6, HGD, HOOK1, HPN, HS6ST2, IMPA2, IRX3, IRX5, IYD, KCNK5, KDF1, KLF5, KLHL23, KRTCAP3, LAD1, LAPTM4B, LCT, LGALS4, LGR4, LGSN, LOC100652777, LONRF2, LRG1, LRRC31, LTAP1, MALL, MAOA, MAP7, MARVELD2, MARVELD3, MATCAP2, MEGF11, MESP1, MGST1, MMP15, MNX1, MUC1, MUC20, NANOS1, NHSL3, NQO1, OCLN, ORM1, OSGIN1, PABPC1L, PACSIN3, PAK6, PALM3, PC, PCDHAC2, PCP4L1, PIR, PLCH1, PLEKHB1, PLPP2, PLS1, PON3, POU2F3, PPP1R1B, PPP1R9A, PRAME, PROM2, PRR15L, PRSS8, PTPN3, RAB17, RAB25, RAP1GAP, RHBDL1, RNF43, S100A14, SCGB2A1, SELENBP1, SFTA2, SHISA3, SLC22A3, SLC26A9, SLC60A1, SLC67A1, SMIM1, SMIM22, SMKR1, SPINK5, SQSTM1, ST6GALNAC1, STK31, STX19, SYNE4, TBC1D30, TCEA3, TFAP2C, THNSL1, TJP3, TKT, TLCD1, TM7SF2, TMED6, TMEM125, TMEM184A, TMEM213, TMEM97, TMT1B, TOM1L1, TOX3, TTC39A, VEPH1, ZBTB42, ZNF385B, ZNF750, ZSCAN31
